Paper: PMC9122932 (part 4 of 23)
Gene lists read by software from the paper's tables and supplementary files (Rummagene). Names were converted to human gene symbols, whatever the organism studied; row order is not kept.

Column: 41598_2022_12610_MOESM2_ESM.xlsx-Supplementary_Table_S9-Unnamed_138
Caption: of patients in the BKT cohort are shown in Table 1 and Supplementary Table **S1**  Supplementary Tables
Genes (36): CDT1, SDCCAG8, FGFR1, CPAP, LGALS9C, MYOG, MAX, PTGDR2, FIGNL1, CNOT11, PLK3, HYAL1, NBN, CD38, MEN1, WDR48, E2F4, CBX5, PRNP, ANAPC2, RFC2, LSM11, BLM, TRIAP1, DIXDC1, OVOL1, MYO16, MMP2, PSMD12, IMPDH1, STAT1, ZBTB7C, EDN2, IGFBP3, MUS81, FAM107A

Column: 41598_2022_12610_MOESM2_ESM.xlsx-Supplementary_Table_S9-Unnamed_139
Caption: of patients in the BKT cohort are shown in Table 1 and Supplementary Table **S1**  Supplementary Tables
Genes (36): STK11, PSMG1, PLK5, SYCP3, ID2, SUZ12, FOXM1, DPEP3, JCAD, TWSG1, MNAT1, E2F6, CDK5RAP3, IMPDH2, RCC2, HUS1B, MDM2, ENTR1, IGFBP4, MMP9, FHL1, LZTS1, CNOT7, CHRM1, RFC3, ATM, CDC7, SLC11A1, NRK, PSMD13, SETMAR, CDK5RAP2, GTSE1, RPTOR, CD40, EDN3

Column: 41598_2022_12610_MOESM2_ESM.xlsx-Supplementary_Table_S9-Unnamed_140
Caption: of patients in the BKT cohort are shown in Table 1 and Supplementary Table **S1**  Supplementary Tables
Genes (36): KLF9, MNAT1, NAA35, IDO1, GPR132, CCSAP, PTN, JCAD, NEUROG1, PSMA1, B4GALT7, MDM4, HMGA2, SCRIB, CEP164, NUMB, RFC4, TUBGCP2, PELI1, DCLRE1B, E4F1, RAD21L1, EDNRB, CAB39, PCID2, EPHB1, IGFBP5, IGF1, WDR6, CD40LG, CLASP2, NKX3-1, SOS1, CDC45, UBXN2B, PSME1

Column: 41598_2022_12610_MOESM2_ESM.xlsx-Supplementary_Table_S9-Unnamed_141
Caption: of patients in the BKT cohort are shown in Table 1 and Supplementary Table **S1**  Supplementary Tables
Genes (35): PHF8, INPP5D, NACC2, NACC1, EFNB1, WNT3A, UHMK1, SLC39A10, SLF1, APOH, IGF2, LILRB1, FZR1, FOXG1, PSME2, SPN, ECT2, PRKDC, CNOT2, CDT1, MAP3K20, PTPRM, NABP1, NR2F2, RPS6KB1, RASSF1, RFC5, PTPRN, CD70, BTBD18, PPP1R15A, ERBB2, MEN1, ANAPC4, PSMA2

Column: 41598_2022_12610_MOESM2_ESM.xlsx-Supplementary_Table_S9-Unnamed_142
Caption: of patients in the BKT cohort are shown in Table 1 and Supplementary Table **S1**  Supplementary Tables
Genes (35): PDE3A, EFNB2, IRF1, TEX14, CNOT3, CUL4B, MUC1, CNOT6L, SPTA1, IFT20, CASP2, DONSON, CCL5, PTH, MTA3, USP19, INTS3, CD74, CEP250, PSMA3, RPA1, MAPRE1, EDN1, PKD1, ERBB4, PLCD3, ATF2, FBXL7, CCND1, CHMP4B, SYCE3, GEN1, IHH, TGFB1, MIF

Column: 41598_2022_12610_MOESM2_ESM.xlsx-Supplementary_Table_S9-Unnamed_143
Caption: of patients in the BKT cohort are shown in Table 1 and Supplementary Table **S1**  Supplementary Tables
Genes (37): NOP53, MYB, JTB, EGF, MAD1L1, NEK7, CUL4A, EDN3, BRCA2, IL10, TGFB2, PSME4, REG1A, CHEK2, CCL2, STK33, JAK3, TPRA1, RPA2, PKD2, CD81, FOXO4, STAT5B, CD300A, MYC, TAOK1, ARTN, ALOX15B, SH3RF1, SIRT2, SUSD2, CX3CL1, CNOT4, YTHDF2, PSMA4, EREG, APP

Column: 41598_2022_12610_MOESM2_ESM.xlsx-Supplementary_Table_S9-Unnamed_144
Caption: of patients in the BKT cohort are shown in Table 1 and Supplementary Table **S1**  Supplementary Tables
Genes (38): ARHGEF2, SOX4, IRF6, USP44, PSMA5, CCL11, CUL3, PLAGL1, PLK1, WEE2, BLCAP, PSMA1, EGFR, SNX18, RREB1, RAD17, IL1A, RPA3, SYK, KIT, PHC1, MOS, TGFBR1, PLCB1, MYOG, MTOR, NASP, NUDT16, CACUL1, BRDT, ETS1, FOXC1, ANXA1, VSIG4, NPM1, GPAM, NDRG4, CNOT6

Column: 41598_2022_12610_MOESM2_ESM.xlsx-Supplementary_Table_S9-Unnamed_145
Caption: of patients in the BKT cohort are shown in Table 1 and Supplementary Table **S1**  Supplementary Tables
Genes (38): RPS27, MRE11, ABL1, DCTN3, PRDX2, LIN54, NUMBL, PSMA6, EGF, TGFBR3, CCL24, PHB2, SOX11, TXNL4A, IL1B, ETV3, HMMR, LSM10, ORC1, RAD21, BRSK1, PSMA2, KLHL18, RPTOR, EGR1, ATM, NUMA1, AR, NQO2, PSMA8, TPX2, SCN5A, PRKAG3, SKP2, ARG1, WNT4, PTPN6, AURKA

Column: 41598_2022_12610_MOESM2_ESM.xlsx-Supplementary_Table_S9-Unnamed_146
Caption: of patients in the BKT cohort are shown in Table 1 and Supplementary Table **S1**  Supplementary Tables
Genes (37): IL10, ISL1, NINL, EGR3, CDCA5, MOV10L1, GPR37L1, CCL5, THBS1, CXCL12, TFRC, KLHL22, FBXO7, ARG2, ZP4, TAS2R13, RPS27A, APC, RAD51C, FBXW11, SYCP1, OVOL1, BMP4, SUGT1, PSMA7, CDK10, NOTCH1, E2F7, JMY, BRCA1, F2R, PTPN6, CHRNA7, EGFR, CNOT2, PML, PSMA3

Column: 41598_2022_12610_MOESM2_ESM.xlsx-Supplementary_Table_S9-Unnamed_147
Caption: of patients in the BKT cohort are shown in Table 1 and Supplementary Table **S1**  Supplementary Tables
Genes (38): NOTCH3, EIF4G1, CEP131, ZFYVE19, ECD, RPS27L, TGFBR2, TNMD, EGR4, LSM11, BMPR1A, RAD51B, ITGA4, TNF, GADD45G, PRMT2, PBX1, INTS7, CHRNB2, BECN1, CCL11, RAD9B, LEP, DDX4, INS, BUB1, CLASP1, PSMA4, MUC1, CLIP1, PTPRC, CNOT3, FABP3, ADGRG1, BAX, POU4F1, PSMB1, AURKA

Column: 41598_2022_12610_MOESM2_ESM.xlsx-Supplementary_Table_S9-Unnamed_148
Caption: of patients in the BKT cohort are shown in Table 1 and Supplementary Table **S1**  Supplementary Tables
Genes (37): CTDSP1, BTG4, BUB1, PHB2, CNOT12, SELENOK, HAUS5, PSMA5, EIF5A, CCND1, EHMT2, CSNK1D, ATRX, RAB11A, PSMB2, INSM1, SEC13, PRMT1, CNOT10, TIRAP, BUB1B, BMP2, CNOT4, CEP152, VDR, FABP6, CCN3, SOD2, LGALS3, AIF1, TRIM37, CCL24, LHX2, HUS1B, TNFRSF1B, PCNA, ITGB3

Column: 41598_2022_12610_MOESM2_ESM.xlsx-Supplementary_Table_S9-Unnamed_149
Caption: of patients in the BKT cohort are shown in Table 1 and Supplementary Table **S1**  Supplementary Tables
Genes (37): STAT1, BUB1B, CBX3, PSMB3, PSMA6, RB1, APEX1, JUN, TERF1, WNT5A, PPM1A, CENPK, FCRL3, LGALS9, NPPC, INSR, NSUN2, CXCL12, CENPV, UBXN2B, FABP7, RFPL1, TP53, DYNC1LI1, DBF4, NPAT, AIF1, CRADD, SPHK1, CSNK1E, RAC2, BRD4, MELK, BMP4, ANAPC15, NUBP1, CNOT1

Column: 41598_2022_12610_MOESM2_ESM.xlsx-Supplementary_Table_S9-Unnamed_150
Caption: of patients in the BKT cohort are shown in Table 1 and Supplementary Table **S1**  Supplementary Tables
Genes (37): TOP2A, TRAF6, AREG, MYO16, NOD2, PIWIL2, KCNA5, SPIN1, ELANE, MRNIP, WNT10B, RINT1, HSPA2, EFHC1, TOM1L2, ATP2B4, NUSAP1, FLCN, PTK2B, GORASP1, NBN, LMO1, NPR1, NACC2, ZNF385A, TFDP1, NAE1, IL21, ORC6, PSMA7, ZEB2, BMP6, PPM1G, PSMB4, RBL1, CCNB1, TNFRSF13C

Column: 41598_2022_12610_MOESM2_ESM.xlsx-Supplementary_Table_S9-Unnamed_151
Caption: of patients in the BKT cohort are shown in Table 1 and Supplementary Table **S1**  Supplementary Tables
Genes (38): BCL2, TUBB, CENPH, SFRP1, LAMTOR1, TNFSF4, KDR, KIF18B, PSMB5, RBL2, PPP2CA, MIIP, CD180, TFDP2, SYF2, TRIM35, PSMB1, ORC3, ATM, HSP90AA1, ATF2, TUBGCP5, BMPR2, CCNB1, XDH, ORC1, FAP, RXFP3, DACT1, TCF7L2, TOPAZ1, KIF14, TOP2B, NPR3, EMP2, CTHRC1, PHOX2B, BTG3

Column: 41598_2022_12610_MOESM2_ESM.xlsx-Supplementary_Table_S9-Unnamed_152
Caption: of patients in the BKT cohort are shown in Table 1 and Supplementary Table **S1**  Supplementary Tables
Genes (36): PPP2R1A, RHOA, TAOK3, EP300, BCL6, CLSPN, CUL9, LYN, EME1, PSMB2, TGFB1, NEK7, NPY5R, POLA2, SENP2, FBLN1, SRSF6, CCR2, PSMB6, SCG2, NEK2, ADCYAP1, PPP2R5B, HUS1, MAPRE2, KANK2, KIT, TERT, BUB1, CCND2, ORC2, ESCO1, TICRR, CRLF3, TTK, EPHA1

Column: 41598_2022_12610_MOESM2_ESM.xlsx-Supplementary_Table_S9-Unnamed_153
Caption: of patients in the BKT cohort are shown in Table 1 and Supplementary Table **S1**  Supplementary Tables
Genes (35): SHH, TUBG1, CNOT9, CCND3, BUB1B, CCND1, PSMB3, SPDYA, PIDD1, FCGR2B, CNOT2, MNS1, SMC5, HINFP, RPS3, CCNI, HYAL1, PHF13, PSMB7, NANOGP8, CRY1, TGFB3, ORC4, ERCC2, TNFRSF4, HAUS1, OSR2, WDR77, ARG1, HIPK1, BLM, LCMT1, TOP2A, ANAPC5, SP1

Column: 41598_2022_12610_MOESM2_ESM.xlsx-Supplementary_Table_S9-Unnamed_154
Caption: of patients in the BKT cohort are shown in Table 1 and Supplementary Table **S1**  Supplementary Tables
Genes (34): BMP2, CNOT6L, EREG, BCL2, COPS5, TRIAP1, EPO, CTNNB1, MEIKIN, FKTN, RNF167, ZNF830, CDC73, LRG1, PSMB8, CCNE1, SKP1, PSMB4, PRKACB, UHRF2, SPARC, MAPK14, NUPR2, CNOT3, ORC5, CCL5, STRADB, TTLL12, SCGB1A1, TGFBR2, TOP2B, KRT2, ID2, OGN

Column: 41598_2022_12610_MOESM2_ESM.xlsx-Supplementary_Table_S9-Unnamed_155
Caption: of patients in the BKT cohort are shown in Table 1 and Supplementary Table **S1**  Supplementary Tables
Genes (34): VCAM1, KIF2C, CNOT11, FGF10, AKT1, GEN1, ERBB2, GIGYF2, PSMB5, NDC1, FBXL7, CLC, KRT4, IFT74, PSMA8, STAT1, TGM2, PSMB9, RDX, CDC26, CNOT4, UBB, GMNN, SMARCD3, BMP4, ZW10, USP2, P2RY6, SIK1, GTSE1, LFNG, TP53, RMI2, CCL7

Column: 41598_2022_12610_MOESM2_ESM.xlsx-Supplementary_Table_S9-Unnamed_156
Caption: of patients in the BKT cohort are shown in Table 1 and Supplementary Table **S1**  Supplementary Tables
Genes (36): TTL, ERBB3, RPS27L, BUB3, APP, BRCA1, E2F7, TP53BP1, HECA, PRKAR1A, TIPRL, GDF5, DTL, PAK1, CD28, FGFR2, HES5, LRP6, STAT3, CCL19, KLHDC3, TLK2, RPA2, ERCC3, UBA52, THBS1, PSMB10, BMP5, PSME4, PSMB6, CLU, ZAP70, STXBP4, NPM1, PRKAA1, UBE2B

Column: 41598_2022_12610_MOESM2_ESM.xlsx-Supplementary_Table_S9-Unnamed_157
Caption: of patients in the BKT cohort are shown in Table 1 and Supplementary Table **S1**  Supplementary Tables
Genes (35): LAMB1, PSMC1, FBXO7, WNT5A, MAP3K20, LRP5, RAB35, AURKB, XCL1, BMP6, ERBB4, ADAMTS1, TNF, ZP3, AURKA, PRKAA2, XPO1, PCNA, TEX15, PSMB7, JAML, CKS1B, ATF5, SGO1, RAD9B, GAS1, ANAPC11, PLCB1, RPL26, CD46, STAT5A, AKT2, EPPK1, TPR, IK

Column: 41598_2022_12610_MOESM2_ESM.xlsx-Supplementary_Table_S9-Unnamed_158
Caption: of patients in the BKT cohort are shown in Table 1 and Supplementary Table **S1**  Supplementary Tables
Genes (36): MEF2C, LAMC1, MIS12, TDRKH, TFDP3, ADAM17, CKS2, PSMC2, PDGFB, SPICE1, PDE1A, CCL2, LRRK2, CSNK1D, PSMB8, VTCN1, CHMP4C, EVI2B, SDC4, CNOT10, TEX14, PKD2, EREG, PRKAB1, BAG6, GAS2, TNFAIP3, KCNA5, VPS4B, ORC1, BMPR1A, TP53, ATOH8, VASH1, KLHL18, TTK

Column: 41598_2022_12610_MOESM2_ESM.xlsx-Supplementary_Table_S9-Unnamed_159
Caption: of patients in the BKT cohort are shown in Table 1 and Supplementary Table **S1**  Supplementary Tables
Genes (36): USP22, TOP6BL, PRKAB2, OVOL1, MACROH2A1, PDGFB, CSNK1E, LEP, KITLG, DACT1, ANAPC15, EZH2, WEE1, CNTROB, PSMC3, PDCD1LG2, TRIP13, CAV1, TUBA4A, BID, RCC1, TP53, CYLD, TOPAZ1, TEX12, RXFP2, ZNF335, PSMB9, KIFAP3, TEK, GAS6, BMPR2, PLAGL1, AKT1, PDGFRB, CENPM

Column: 41598_2022_12610_MOESM2_ESM.xlsx-Supplementary_Table_S9-Unnamed_160
Caption: of patients in the BKT cohort are shown in Table 1 and Supplementary Table **S1**  Supplementary Tables
Genes (36): CNOT8, TUBG1, PLK1, CCR3, PIM2, SIRT2, RMI1, GPR15LG, PSMC4, CYP1A1, GATA3, AKT2, TEX11, VSIR, KIF20B, PDGFRB, DDRGK1, LOXL2, NR2F2, PKD2, FAP, PSMG2, TPM1, RPS27L, CASK, CD276, TTC28, PRKACA, CSNK2A1, WNT9A, SIN3A, CRLF3, NUP37, ARAP1, MIF, SMO

Column: 41598_2022_12610_MOESM2_ESM.xlsx-Supplementary_Table_S9-Unnamed_161
Caption: of patients in the BKT cohort are shown in Table 1 and Supplementary Table **S1**  Supplementary Tables
Genes (34): TAOK2, XPC, TENT4A, PSMB10, STOX1, SOX4, CSNK2A2, MUS81, ZNF385A, CAV2, NANOGP8, TDRD1, PLAGL1, ERN1, NDFIP1, DAPK3, TGFBR1, TRAF6, PSMC5, TRIAP1, TRIM32, SFTPD, CENPO, PIM1, ARNT, MNDA, MLXIPL, SSX2IP, PRKAG1, WNT10B, PML, ESPL1, TMIGD2, CLASP1

Column: 41598_2022_12610_MOESM2_ESM.xlsx-Supplementary_Table_S9-Unnamed_162
Caption: of patients in the BKT cohort are shown in Table 1 and Supplementary Table **S1**  Supplementary Tables
Genes (34): PSMC1, FOXJ1, MPL, RUNX3, ESR1, MRGPRX2, THBS1, AURKA, PLRG1, XRCC3, FEN1, HAUS5, GATA6, DOCK8, DLGAP5, PRR11, YWHAE, CNTRL, SOX9, CALR, SERPINF2, MAD2L1BP, TOM1L2, VIP, CNN1, BRINP1, SYF2, METTL3, GTSE1, PCNA, NLE1, PSMC6, PLA2G2F, CENPU

Column: 41598_2022_12610_MOESM2_ESM.xlsx-Supplementary_Table_S9-Unnamed_163
Caption: of patients in the BKT cohort are shown in Table 1 and Supplementary Table **S1**  Supplementary Tables
Genes (34): CDK1, THBS4, EME1, SHH, C10orf90, FBXO6, DCTN1, YWHAG, NUP85, CASP3, ZNF207, MDC1, KRIT1, KMT2E, PPARD, UBE2C, CYP26B1, PKD1, ETS1, KANK2, MYO16, SOX11, MSN, PML, FGF8, KDF1, ADAM17, DYNC1LI1, ATRX, OBSL1, SHCBP1L, PSMD1, PSMC2, VIPR2

Column: 41598_2022_12610_MOESM2_ESM.xlsx-Supplementary_Table_S9-Unnamed_164
Caption: of patients in the BKT cohort are shown in Table 1 and Supplementary Table **S1**  Supplementary Tables
Genes (34): CTBP1, CDC6, HINFP, MARCHF7, PSMC3, CNTF, KNTC1, RGN, BTG2, MRNIP, TAF1, PDS5B, KIF18A, DDB1, BTG4, PSMD2, FMN2, ALMS1, PPARG, NCK1, DSN1, MAP2K1, WNT4, CHD3, PKD2, SIRT1, ANAPC16, SP1, ETV5, MAD1L1, TNF, XRCC5, FGF10, FBXO5

Column: 41598_2022_12610_MOESM2_ESM.xlsx-Supplementary_Table_S9-Unnamed_165
Caption: of patients in the BKT cohort are shown in Table 1 and Supplementary Table **S1**  Supplementary Tables
Genes (32): ANKRD17, BRD4, TOPBP1, CDC25A, MAP2K6, NABP2, STAT3, PSMD3, CCN2, RASAL3, GADD45A, CDK1, FBXO4, MARVELD3, CLTC, DACT1, PLAGL1, EYA1, MAPK15, SF1, SPDL1, TUBA1A, CNTFR, NCK2, CENPT, FLT1, ATM, SPIRE1, POU4F1, PSMC4, NUF2, VEGFA

Column: 41598_2022_12610_MOESM2_ESM.xlsx-Supplementary_Table_S9-Unnamed_166
Caption: of patients in the BKT cohort are shown in Table 1 and Supplementary Table **S1**  Supplementary Tables
Genes (32): TIPIN, B9D2, PLRG1, CDC6, BACH1, BRCC3, NEDD1, CTNNB1, SCRIB, DDX39B, ATRX, PRNP, VEGFB, PSMC5, PODN, DDX3X, NUPR1, BRIP1, SULF1, BMP4, NFATC2, CDC25B, GIGYF2, TRIOBP, FGFR1, CARD11, PRDM9, STAT5A, SMPD3, FZR1, AIMP1, EZH2

Column: 41598_2022_12610_MOESM2_ESM.xlsx-Supplementary_Table_S9-Unnamed_167
Caption: of patients in the BKT cohort are shown in Table 1 and Supplementary Table **S1**  Supplementary Tables
Genes (34): KAT2A, TAOK3, DDX39B, MND1, HAVCR2, INO80, F2, TDRD9, TMEM131L, IQGAP3, RPRM, CDC14C, LGALS9C, PML, FHL1, VEGFC, NR4A3, KATNA1, PRKAR1A, PINX1, ATP5IF1, SIK1, NDEL1, PSMD4, PSMC6, PSMD13, PNP, ADAM17, NUP62, MAD2L1, CDC25C, TERT, HAUS3, CDC20

Column: 41598_2022_12610_MOESM2_ESM.xlsx-Supplementary_Table_S9-Unnamed_168
Caption: of patients in the BKT cohort are shown in Table 1 and Supplementary Table **S1**  Supplementary Tables
Genes (31): PDGFD, PSMB11, F2R, ACVRL1, CDC25C, TTL, NPR3, RNASEH2B, COL4A3, MINAR1, LCMT1, TFDP1, FOXJ2, CDT1, POLE3, ATF5, PDE5A, TBX1, PSMD5, AURKAIP1, PRDM7, FBXL3, HORMAD1, PAF1, PCBP4, LATS2, DHFR, CNOT6L, FANCM, VIP, SOS1

Column: 41598_2022_12610_MOESM2_ESM.xlsx-Supplementary_Table_S9-Unnamed_169
Caption: of patients in the BKT cohort are shown in Table 1 and Supplementary Table **S1**  Supplementary Tables
Genes (33): CDC26, HBP1, RAD54L, TFDP2, PRDM5, ATAD5, E2F8, CNOT6, POLA1, WNT2, CEP164, MAGED1, MDM2, CCNB1IP1, PSMD1, P2RX7, USP47, MAP10, WHAMM, SEH1L, CCNYL1, TRIAP1, DLG1, CCN4, TNFSF14, SOX11, PSMD7, FBXO5, F3, TCF7L2, OCSTAMP, TNS2, PRKDC

Column: 41598_2022_12610_MOESM2_ESM.xlsx-Supplementary_Table_S9-Unnamed_170
Caption: of patients in the BKT cohort are shown in Table 1 and Supplementary Table **S1**  Supplementary Tables
Genes (33): MAPRE1, DCUN1D3, ALDH3A1, LATS2, DUSP15, CHEK1, MED1, RPTOR, TNFSF9, MTSS1, FBXO31, NEK10, SLX4, MDM4, POLE, TEK, PSMD2, APLN, PRKG1, WNT5A, TP53, GTSE1, ABL1, KIF18A, MTBP, SPN, PAWR, RAD1, ZWILCH, PSMD8, DMRT1, DICER1, CEP76

Column: 41598_2022_12610_MOESM2_ESM.xlsx-Supplementary_Table_S9-Unnamed_171
Caption: of patients in the BKT cohort are shown in Table 1 and Supplementary Table **S1**  Supplementary Tables
Genes (32): PTK2B, NEK11, PPP1R10, GFI1, FOXP3, POLE2, TGFA, KLF4, XBP1, EPGN, SIRT2, SMC1A, CIT, SEPTIN12, MAPK1, MECP2, SPTA1, DNA2, SPIRE2, SPICE1, CTC1, DTL, PSMD3, DIS3L2, UBE2E2, PSMD9, PHIP, TNFRSF13B, TNFRSF14, VPS4A, RAD21, BRINP2

Column: 41598_2022_12610_MOESM2_ESM.xlsx-Supplementary_Table_S9-Unnamed_172
Caption: of patients in the BKT cohort are shown in Table 1 and Supplementary Table **S1**  Supplementary Tables
Genes (32): CNTD1, DYNC1H1, STOX1, MEIS2, BARD1, CDC7, RAD51, CHMP2A, STAT5B, FBXO7, XDH, DAB2IP, TPX2, MORC3, PIWIL2, AKAP8L, MAPK11, REG3G, ZBTB7B, CEP43, UIMC1, RFWD3, INO80, DBF4B, SPATA22, WDR76, WEE1, PSMD4, TGFBR1, PSMD10, MYOCD, RIPK2

Column: 41598_2022_12610_MOESM2_ESM.xlsx-Supplementary_Table_S9-Unnamed_173
Caption: of patients in the BKT cohort are shown in Table 1 and Supplementary Table **S1**  Supplementary Tables
Genes (32): MUS81, GAL, BTG2, NIPBL, CEP290, ADIPOQ, SGPP2, BST1, DYNC1I2, MIF, SLC38A9, MASTL, BAX, PAXIP1, SCG2, PSMD11, RTKN2, PAF1, RAD51C, CDC45, MTBP, PKD2, PDCD4, GTPBP4, FOXN3, FADD, PSMD5, PLK3, CTNNBIP1, PIDD1, TGM1, PPP2R5B

Column: 41598_2022_12610_MOESM2_ESM.xlsx-Supplementary_Table_S9-Unnamed_174
Caption: of patients in the BKT cohort are shown in Table 1 and Supplementary Table **S1**  Supplementary Tables
Genes (31): RAD51B, CEP63, PPAT, MAEL, CEP120, BST2, TBX20, ZNF655, NINL, CCND3, MISP, PDCL3, RRAGD, PLAGL1, PRPF19, PSMD7, DNM2, NUF2, ACVR1C, CNOT10, DDAH1, THBS4, PSMD12, PIDD1, KIF3A, VSTM2A, ASCL1, ADAMTS1, PRCC, KCNH5, LEF1

Column: 41598_2022_12610_MOESM2_ESM.xlsx-Supplementary_Table_S9-Unnamed_175
Caption: of patients in the BKT cohort are shown in Table 1 and Supplementary Table **S1**  Supplementary Tables
Genes (31): PAGR1, SMPD3, ZWINT, SYK, TNFSF18, FER, SGSM3, OSR1, TLR4, PLK5, PSMD13, DNMT3A, SELENON, NOX5, FOXO4, MZB1, CNOT11, RFWD3, CCNA1, CYLD, VPS4A, CDK5RAP3, ANAPC15, NUP62, RAD51D, MAD1L1, PLK1, HDAC4, PSMD8, RB1, CEP131

Column: 41598_2022_12610_MOESM2_ESM.xlsx-Supplementary_Table_S9-Unnamed_176
Caption: of patients in the BKT cohort are shown in Table 1 and Supplementary Table **S1**  Supplementary Tables
Genes (32): TNFAIP3, CNOT11, MNAT1, BIN1, RBL2, LDOC1, CCNE1, MFN2, HMGA2, PML, TAC1, FBXW7, PSMD9, PTAFR, SIN3A, GINS4, CHFR, CDC73, RBBP8, CHMP2A, FGF1, PSME1, COMP, DRD3, CYP1A1, DNAJA3, CCSAP, CEP152, VASH2, CDC37, CD320, CEP70

Column: 41598_2022_12610_MOESM2_ESM.xlsx-Supplementary_Table_S9-Unnamed_177
Caption: of patients in the BKT cohort are shown in Table 1 and Supplementary Table **S1**  Supplementary Tables
Genes (31): UHMK1, HMGA2, ASNS, CCND1, CD1D, E2F8, RPA1, IL23A, CCNE2, DYSF, MCM8, ARID3A, PPP3CA, PSMD10, SH3BP4, PTEN, PSME2, UBE2S, FOXE3, FGF2, CDT1, COMT, ZNF385A, C5AR1, BTK, PRKACA, DMC1, CDK5RAP2, HTRA2, USP51, ATRX

Column: 41598_2022_12610_MOESM2_ESM.xlsx-Supplementary_Table_S9-Unnamed_178
Caption: of patients in the BKT cohort are shown in Table 1 and Supplementary Table **S1**  Supplementary Tables
Genes (30): GJC2, ENPP3, IQGAP3, DUSP1, FRK, GML, PLAAT3, RHEB, TWIST1, TFRC, PIDD1, CDC7, DMRTC2, CNOT1, PCID2, TRIM71, KIF2B, PTGIR, FBXO31, ATOH8, SPDL1, TDRD12, SLF2, DACH1, CDC45, GLI1, CD3E, FGF3, KAT14, SYF2

Column: 41598_2022_12610_MOESM2_ESM.xlsx-Supplementary_Table_S9-Unnamed_179
Caption: of patients in the BKT cohort are shown in Table 1 and Supplementary Table **S1**  Supplementary Tables
Genes (30): MTA3, FIGNL1, PPP6C, PINX1, FGF4, DAPK3, RPL26, PCID2, MYO16, CASP2, KANK2, CHMP4B, GML, SFN, PTTG1, CCNA2, VEGFA, ALOX15B, PIK3CG, NUDT16, CEP78, MSX1, DUSP3, PRKDC, PSMD11, NUDT6, JADE1, TGFBR2, CAV1, CD4

Column: 41598_2022_12610_MOESM2_ESM.xlsx-Supplementary_Table_S9-Unnamed_180
Caption: of patients in the BKT cohort are shown in Table 1 and Supplementary Table **S1**  Supplementary Tables
Genes (31): PPP2R3B, MAPK12, PRKCE, FGF5, TEX14, SH2B1, CAV2, PTGS2, VEGFB, CCNA1, MITD1, PLA2G2A, ADM, MSX2, TLR4, WDHD1, CD6, E2F1, DAZL, SACK1D, DPEP3, FRZB, RHNO1, MCM10, FOXM1, ABRAXAS1, TRIP13, AURKAIP1, SFN, TAOK1, PSMD12

Column: 41598_2022_12610_MOESM2_ESM.xlsx-Supplementary_Table_S9-Unnamed_181
Caption: of patients in the BKT cohort are shown in Table 1 and Supplementary Table **S1**  Supplementary Tables
Genes (31): TNFSF12, DIS3L2, PSMD13, MAD1L1, IL31RA, FBXL22, FTH1, USP47, CHMP2B, DLG5, E2F4, MEIOC, MUC1, IL20RB, DYRK3, WAPL, VEGFC, RAD17, NDRG2, SMC3, PRIM1, FAM107A, CPAP, FGF6, TNFAIP3, RAD21L1, BRINP1, SYCE1, RRAGC, TMEM14B, PSMA1

Column: 41598_2022_12610_MOESM2_ESM.xlsx-Supplementary_Table_S9-Unnamed_182
Caption: of patients in the BKT cohort are shown in Table 1 and Supplementary Table **S1**  Supplementary Tables
Genes (31): KANK2, CNOT11, RAD21, BTBD18, BRSK1, VIP, GPER1, PPP1R10, PKN2, E2F6, MYOG, TACSTD2, NRP2, CUL9, TLR9, SETMAR, PSMA2, L3MBTL1, BRIP1, CDC45, FGF7, ADORA1, MARF1, M1AP, NSMCE2, SDE2, TNFRSF1B, PSME1, CD28, CENPL, LZTS1

Column: 41598_2022_12610_MOESM2_ESM.xlsx-Supplementary_Table_S9-Unnamed_183
Caption: of patients in the BKT cohort are shown in Table 1 and Supplementary Table **S1**  Supplementary Tables
Genes (30): WNT2, PRIM2, RGCC, E4F1, GFI1B, FBXO43, RFWD3, SYCE3, NRP1, ADORA2A, PSME2, SMC5, TRIM71, MLST8, CHD5, TRAF6, CUL1, CD80, RAD51C, WDR6, DCTN1, ATM, ANKRD17, TREM2, FGF8, KMT2E, PSMA3, ESPL1, ZW10, HORMAD1

Column: 41598_2022_12610_MOESM2_ESM.xlsx-Supplementary_Table_S9-Unnamed_184
Caption: of patients in the BKT cohort are shown in Table 1 and Supplementary Table **S1**  Supplementary Tables
Genes (30): BABAM1, WASHC5, TES, FBXL7, GIGYF2, SKIL, NEUROG1, DDB1, CD109, PTEN, WNT5A, YTHDC2, ECT2, PPP2R5B, BUB3, ALDH1A2, NLRP2B, OFD1, RASSF1, RAD51B, PSMA4, WNT4, KMT2E, USP44, TPRA1, CASP2, FGF9, TNFSF4, RCC2, CD86

Column: 41598_2022_12610_MOESM2_ESM.xlsx-Supplementary_Table_S9-Unnamed_185
Caption: of patients in the BKT cohort are shown in Table 1 and Supplementary Table **S1**  Supplementary Tables
Genes (30): LAMTOR2, BOLL, CEP250, AURKB, TNFSF8, LRRC32, CCND1, WNT7A, CUL4B, CDC20, APLN, NSFL1C, NUDT16, CPB2, PSME4, SASH3, CCR2, BRD7, SOX2, ZFYVE19, POLDIP2, RBP4, PIDD1, PSMA5, ATRIP, EDN1, PRKDC, FGF10, GADD45A, NKX3-1

Column: 41598_2022_12610_MOESM2_ESM.xlsx-Supplementary_Table_S9-Unnamed_186
Caption: of patients in the BKT cohort are shown in Table 1 and Supplementary Table **S1**  Supplementary Tables
Genes (30): MAPK8IP1, SOX4, PSMA6, CNOT11, CHEK2, MAPK15, TNFRSF4, KRIT1, JMY, SAV1, CLDN7, PLCB1, RGCC, RFPL1, GSPT1, RC3H2, GAS1, BRCA2, DDIT3, ABRAXAS1, MEPCE, IFT172, CNOT2, XBP1, NCAPD2, SUSD2, PSMF1, EDN3, CCNB3, CUL4A

Column: 41598_2022_12610_MOESM2_ESM.xlsx-Supplementary_Table_S9-Unnamed_187
Caption: of patients in the BKT cohort are shown in Table 1 and Supplementary Table **S1**  Supplementary Tables
Genes (29): KIF23, TMOD3, DRC4, CNOT3, PRDM9, LSM10, RINT1, NKX2-6, TYROBP, PPP3CB, BRCA1, FGFR1, BRDT, EGF, CD40LG, LSM11, SCG2, SEMA5A, CDC14B, MGA, CDC25A, NAA35, MEPCE, DOT1L, PMF1, DDX3X, BABAM1, PSMA7, PRKAR1A

Column: 41598_2022_12610_MOESM2_ESM.xlsx-Supplementary_Table_S9-Unnamed_188
Caption: of patients in the BKT cohort are shown in Table 1 and Supplementary Table **S1**  Supplementary Tables
Genes (30): SNX18, NACC2, AURKA, CNOT12, FBXO5, CDK5RAP2, CDC25B, ANAPC2, DDX11, EGFR, CNOT4, BRSK1, LMBR1L, PDCL3, GATA1, AIMP1, SSNA1, SCGB1A1, MIIP, CNOT6, BRD7, RPS6KB1, HUS1B, FGFR3, KLHL18, PSMB1, POLE4, CD70, KNTC1, PCBP4

Column: 41598_2022_12610_MOESM2_ESM.xlsx-Supplementary_Table_S9-Unnamed_189
Caption: of patients in the BKT cohort are shown in Table 1 and Supplementary Table **S1**  Supplementary Tables
Genes (30): ASZ1, DYNLL1, CUL4A, PSMB2, CNOT7, VASH2, ITGB1BP1, PRKAR1A, CLSPN, AURKC, RXRA, AATF, ZBTB49, TAOK1, CLASP1, DCTN3, CDC25C, PCID2, CKAP5, CD81, TCIM, NPM1, VCAM1, EME2, FGFR2, STK11, CREB1, MAD2L1, CDK10, FBXO2

Column: 41598_2022_12610_MOESM2_ESM.xlsx-Supplementary_Table_S9-Unnamed_190
Caption: of patients in the BKT cohort are shown in Table 1 and Supplementary Table **S1**  Supplementary Tables
Genes (30): MTBP, MDM2, BLM, ESRP2, ATP5IF1, PRKCD, CDC14C, PCBP4, RAB11A, GINS1, REC8, ATF2, SYCP1, TCF7L2, FGFR4, BAX, ZAP70, HAUS5, KLHL22, EIF4E, TUBA3E, PRKDC, GPR132, UBXN2B, CD151, CCL5, PSMB3, GATA2, RIPK1, NUMA1

Column: 41598_2022_12610_MOESM2_ESM.xlsx-Supplementary_Table_S9-Unnamed_191
Caption: of patients in the BKT cohort are shown in Table 1 and Supplementary Table **S1**  Supplementary Tables
Genes (28): SKP1, GATA3, NACC2, PSMD6, CX3CL1, EIF4EBP1, ACVRL1, CTDSP1, VEGFD, RPA4, PSMB4, TEX14, CRH, ZFYVE19, MDM4, OBSL1, CRADD, TREX1, BUB1, THAP5, PKN1, TFAP4, BACH1, ZP3, NR4A3, KCNH5, OVOL1, NAE1

Column: 41598_2022_12610_MOESM2_ESM.xlsx-Supplementary_Table_S9-Unnamed_192
Caption: of patients in the BKT cohort are shown in Table 1 and Supplementary Table **S1**  Supplementary Tables
Genes (28): ZNF703, DHCR24, ANAPC4, RRP8, PSMB5, SHH, SUSD2, TFDP1, EIF4G1, CRIP2, CDC6, GJC2, FOXG1, RAD17, NKX2-8, CD34, CDCA5, PAFAH1B1, BUB1B, CCNB1, LST1, CNOT12, PRKCQ, MECP2, DONSON, SKP2, TAF1L, VPS4A

Column: 41598_2022_12610_MOESM2_ESM.xlsx-Supplementary_Table_S9-Unnamed_193
Caption: of patients in the BKT cohort are shown in Table 1 and Supplementary Table **S1**  Supplementary Tables
Genes (29): CCND2, CDC14B, ATF2, RAD21, FBXO4, SCARB1, PSMA1, PHOX2B, DONSON, PRNP, AIF1, RYBP, NOP53, VTCN1, PSMB6, DLG1, CHMP2A, ECD, SMARCD3, TERF1, SIX1, DYSF, MEN1, PSME1, TAS2R13, CRKL, TFDP2, CDC20, FOXF1

Column: 41598_2022_12610_MOESM2_ESM.xlsx-Supplementary_Table_S9-Unnamed_194
Caption: of patients in the BKT cohort are shown in Table 1 and Supplementary Table **S1**  Supplementary Tables
Genes (28): PBX1, PHB2, TOP2A, PSME2, TICRR, H2AX, IFNK, EML1, CCND3, NDRG4, PSMB7, FZD7, FGFBP1, PSMA2, BRCA1, TGFB1, NOP53, THOC5, NEK7, TINF2, RB1, FOXO4, CBX5, DMRT1, CEP131, GML, ADORA3, ATAD5

Column: 41598_2022_12610_MOESM2_ESM.xlsx-Supplementary_Table_S9-Unnamed_195
Caption: of patients in the BKT cohort are shown in Table 1 and Supplementary Table **S1**  Supplementary Tables
Genes (28): PDCD1LG2, CACUL1, CAV2, PSMA3, FOXE3, TUSC2, TGFB2, ROMO1, PLA2G2D, PSMB8, SKP2, ANXA1, HHEX, MOS, CCNE1, ZNF830, TOP2B, CNOT6, BRD4, PEA15, PSMB10, PTEN, MLXIPL, GNAI1, RBL1, KLHDC8B, AURKA, DNA2

Column: 41598_2022_12610_MOESM2_ESM.xlsx-Supplementary_Table_S9-Unnamed_196
Caption: of patients in the BKT cohort are shown in Table 1 and Supplementary Table **S1**  Supplementary Tables
Genes (28): ZFYVE26, TAF2, EMD, CBX3, TM4SF5, PSMA4, DHFR, TOP3A, SFN, AURKB, PCNA, NUPR1, TGFBR1, HLA-G, RBL2, BMP4, MAPK14, CRADD, PSMB9, MRE11, TWSG1, TP63, MTA3, DYNC1H1, KDM1A, CD276, PSMA8, HMMR

Column: 41598_2022_12610_MOESM2_ESM.xlsx-Supplementary_Table_S9-Unnamed_197
Caption: of patients in the BKT cohort are shown in Table 1 and Supplementary Table **S1**  Supplementary Tables
Genes (26): TNFSF12, OIP5, TP53, NAE1, PELI1, DYNC1LI1, SUZ12, APC, MEIOC, E2F7, PSMA5, GDF2, FOXM1, ENSA, THBS1, TTK, NR4A1, CACUL1, DYNC1I2, CNOT9, PSMG2, BMPR1A, RPTOR, NDFIP1, CHMP4C, CCND1

Column: 41598_2022_12610_MOESM2_ESM.xlsx-Supplementary_Table_S9-Unnamed_198
Caption: of patients in the BKT cohort are shown in Table 1 and Supplementary Table **S1**  Supplementary Tables
Genes (26): BAX, SLFN11, NSMCE2, TP53, WAPL, HAUS8, DRD2, PSMA6, CSF1, TUBB, RAD9B, TPD52L1, NUP62, GREM1, EFHC1, NRP2, NUSAP1, TUBG1, CCNB1, SOD2, BCL2, APAF1, SLC39A10, PSMB10, PRMT2, CASP3

Column: 41598_2022_12610_MOESM2_ESM.xlsx-Supplementary_Table_S9-Unnamed_199
Caption: of patients in the BKT cohort are shown in Table 1 and Supplementary Table **S1**  Supplementary Tables
Genes (27): NRP1, RXFP3, PTH, CSNK1D, DRD3, MAD1L1, PSMA7, TAOK2, MEIKIN, TUBGCP5, TIMELESS, KLF4, RGCC, STAT1, RFPL1, WIZ, KDM4C, APBB1, PRMT1, TP73, CSF1R, MSTN, CNOT6L, MUC1, EP300, PSMC1, TUBA4A

Column: 41598_2022_12610_MOESM2_ESM.xlsx-Supplementary_Table_S9-Unnamed_200
Caption: of patients in the BKT cohort are shown in Table 1 and Supplementary Table **S1**  Supplementary Tables
Genes (28): UBB, CFLAR, CNOT8, RINT1, CRLF3, CDC26, TUBG1, STAT3, PSMC2, ESCO1, TICRR, RAD21, APEX1, B4GALT1, ARID3A, BRD7, TSG101, CSF2, NCK2, NBN, SMAD3, PSMB1, CSNK1E, SH3RF1, APBB2, AKR1B1, EPS8, PSMF1

Column: 41598_2022_12610_MOESM2_ESM.xlsx-Supplementary_Table_S9-Unnamed_201
Caption: of patients in the BKT cohort are shown in Table 1 and Supplementary Table **S1**  Supplementary Tables
Genes (28): GPAM, TMOD3, MIIP, PSMC3, CCDC124, WEE1, TBX2, TERB2, FLNA, RAD51C, GJA1, WNT10B, ERCC2, DUSP1, VPS4B, CSF3, ANAPC5, CNOT9, STXBP4, APLN, MCC, UBE2B, ADAMTS1, ATM, HSPA2, CARD11, SAXO6, APC

Column: 41598_2022_12610_MOESM2_ESM.xlsx-Supplementary_Table_S9-Unnamed_202
Caption: of patients in the BKT cohort are shown in Table 1 and Supplementary Table **S1**  Supplementary Tables
Genes (28): PTPN6, MDK, PSMC4, HPGD, ZNF830, CDK1, E2F7, HAUS1, FLT1, RAD51B, PSMB2, WNT3A, ZBTB17, NEK2, ANKK1, EREG, MACROH2A1, HSP90AA1, RPA2, WNT10B, DUSP3, ANAPC2, HAVCR2, CSNK2A1, MTBP, TRIAP1, TBX5, OSGIN2

Column: 41598_2022_12610_MOESM2_ESM.xlsx-Supplementary_Table_S9-Unnamed_203
Caption: of patients in the BKT cohort are shown in Table 1 and Supplementary Table **S1**  Supplementary Tables
Genes (27): GTSE1, WNT5A, E2F1, UHRF2, RANBP1, SEPTIN7, LACRT, MEF2C, EPGN, NEUROG1, RNF112, FLT3, RPL26, EIF2AK1, CSK, CSNK2A2, CEP41, YWHAE, ZW10, CNOT7, HUS1, PSMB3, ZP4, HRAS, AKT1, PDE5A, PSMC5

Column: 41598_2022_12610_MOESM2_ESM.xlsx-Supplementary_Table_S9-Unnamed_204
Caption: of patients in the BKT cohort are shown in Table 1 and Supplementary Table **S1**  Supplementary Tables
Genes (27): PTPRC, E2F2, INTU, CCL2, GPSM2, CDC6, BUB3, HYAL1, CNOT2, ERCC3, PSMB4, DTL, XRCC2, ANKRD31, YWHAG, BTG2, FLT3LG, CSNK2A1, MEN1, TOM1L2, SEMA5A, ADCYAP1, BABAM2, IRS2, RB1, PRMT2, PSMC6
